Paper: PMC7374980
Source: Rummagene, which extracts columns of genes from supplementary tables. Genes are given as human symbols even where the study used another organism, and not in the table's order.

Column: v1.xml-Table_1-Receptor
Genes (15): GIPR, CALCR, GCGR, GHRHR, SCTR, CRHR2, VIPR1, DCLK3, VIPR2, GLP2R, CRHR1, GLP1R, PTH1R, PTH2R, ADCYAP1R1
